Source: Rummagene, which extracts columns of genes from supplementary tables. Genes are given as human symbols even where the study used another organism, and not in the table's order.

Genes (186): CDK6, TES, DIXDC1, UBE2T, GTSE1, COL12A1, ALDH1A3, ZIC2, EDNRA, B3GNT3, MAP4, PTGS2, SRD5A1, ZNF655, SERPINA3, CYBRD1, NR4A1, RND3, RNASEH2A, SLC2A10, MGST1, MFAP4, SYNPO2, ELOVL5, HMMR, MYH11, CCNB2, PGM5, CAV1, DIP2C, CIT, CPVL, ANTXR2, CCN2, CENPE, CENPF, BUB1B, TMED10, FOLH1, TFRC, FABP7, EGR1, NEXN, IRAG1, PLN, RAB27A, BICD1, HLA-DQB1, ALDH1A2, FAM135A, ACTA2, ATF3, KIF11, DLGAP5, STC1, PDE8B, CNN1, PCP4, LTF, PKIB, MPZL2, EXOSC9, CDC25B, SHMT2, PPP1R12B, STC2, IQGAP2, UHRF1, TTK, EGR2, MEIS2, NEFH, C1S, GGH, SMC4, ACSL3, NEGR1, DIO2, SLC22A3, MELK, MYLK, EZH2, ASAH1, PEG10, SEMA3C, PTN, CSRP1, SQSTM1, PLA2G2A, SULT1C2, COL8A1, CFB, DNAJC3, KRT17, UBE2C, SMARCA1, ATAD1, F3, HELLS, MKX, FBLN1, FHL2, CRIP2, EAF2, NPTX1, LPAR6, SLC4A4, ARL6IP6, APP, TOP2A, COLEC12, CYP1B1, NKX2-1, NUSAP1, TOX, GREM1, RGS1, RNASE4, MLLT11, CKS2, GAS1, PDE4D, PGM3, PTTG1, PROX1, SLC15A2, SSPN, EYA4, UBE2M, IGF1, FHL1, ELOVL6, KCNMB1, AURKA, ENO2, CEP55, GINS2, PDE5A, DMXL1, LPL, PARM1, DUSP5, NDUFV1, PDLIM5, ADAMTS1, DST, ZMPSTE24, RARRES1, CCN1, PCOLCE2, TSC22D1, WIF1, RAB23, ABCC4, CDK5R1, RAB27B, MGP, SSX3, FBXO32, FRAS1, DDIT4, TAGLN, NAV1, CD9, KIF23, KRT5, MMP7, HOXB2, ZNF185, TNFSF10, CDCA5, LMNB1, SFRP1, SERPING1, OGN, ST18, FAM177A1, TGM4, ACTG2, FMOD, SPART, SOAT1, MKI67, TRIM29, PRC1, CTSO
Column: gb-2008-9-6-r96-S2.xls-Differentially_expressed_genes-Unnamed_2
Caption: file 1 is a table presenting an overview of published text-mining tools, including Anni **2**  Additional data file 2Differentially expressed genes between localized and metastasized prostate cancer as used for use case 1  Click here for file

Genes (31): CIT, PTTG1, KIF11, BUB1B, UBE2C, TOP2A, KIF23, ENO2, MELK, CDC25B, CEP55, NKX2-1, AURKA, DLGAP5, UBE2T, TTK, CCNB2, MKI67, STC2, UHRF1, STC1, SQSTM1, CENPE, UBE2M, CKS2, CENPF, DDIT4, EZH2, MAP4, PRC1, CDCA5
Column: gb-2008-9-6-r96-S2.xls-Anni_cluster_annotation_up_genes-User_case_1_Anni_cluster_annotation_Up_regulated_genes

Genes (40): ABCC4, CDK5R1, FBLN1, FMOD, SLC22A3, PTN, EGR2, EGR1, RAB23, CNN1, RAB27A, SLC15A2, CCN1, C1S, ACTG2, MYLK, ADAMTS1, RAB27B, PPP1R12B, IRAG1, NR4A1, MMP7, CFB, CCN2, SERPING1, ACTA2, ATF3, FOLH1, PCOLCE2, MYH11, CDK6, SLC4A4, TAGLN, NEFH, OGN, MGP, PLN, SERPINA3, APP, TMED10
Column: gb-2008-9-6-r96-S2.xls-Anni_cluster_annotation_down_genes-User_case_1_Anni_cluster_annotation_Down_regulated_genes

Genes (53): EGR2, SYTL2, CNN1, PLN, RAB3A, CCN2, NR4A1, CCN1, RAB37, ABCC1, LUM, C1QA, IRAG1, PCOLCE, CHM, ACTA2, SERPING1, SYTL5, CDK5R1, SYTL4, RAB27A, CFB, RAB23, RAB27B, KLK3, MYO5A, SRF, SERPINA3, OGN, NEFH, TAGLN, MGP, RAB6A, SLC22A1, ADAMTS1, ACTC1, ACTG2, UNC13D, RAB10, PTN, SHD, BMP1, MYH11, MYRIP, C1S, ATF3, SYTL1, ABCC4, CDK5, EGR1, JUN, MLPH, PPP1R12A
Column: gb-2008-9-6-r96-S2.xls-Anni_cluster_annotation_down_genes-Unnamed_7

Paper: PMC2481428
